Paper: PMC3261331
Source: Rummagene, which extracts columns of genes from supplementary tables. Genes are given as human symbols even where the study used another organism, and not in the table's order.

Column: v1.xml-Table_1-Gene_Name
Genes (42): CFB, CFHR2, APOH, C1QA, CFHR3, CFHR1, LPA, ITIH4, CFP, C8A, C4A, C8B, CP, C7, FGG, C5, FN1, ITIH2, KNG1, PLG, HPX, C6, CFH, C1QB, C4BPB, C1QC, CFHR5, C4B, C4BPA, SERPING1, PROS1, SERPINC1, RBP4, C3, ITIH1, A1BG, FGA, APCS, HRG, C8G, VTN, FGB
